Gene lists read by software from the paper's tables and supplementary files (Rummagene). Names were converted to human gene symbols, whatever the organism studied; row order is not kept.

Genes (29): ABCB11, ACTA2, ALKBH3, CELF2, CNTNAP3, CNTNAP3B, CPSF4L, DLGAP4, DTL, EFR3A, GPR142, GTF2IRD1, H3-3B, JAK1, KRT76, MLLT6, PACS1, PPM1F, RPS6KA5, SCFD1, SELE, SORL1, TAF2, TET2, TFCP2L1, TOR1AIP2, TROAP, WDR59, WFDC8
Column: 41598_2019_Article_53868.nxml--gene_symbol
Caption: the gRNA sequences – with gRNA m-cas1, m-cas2 and h-cas1 predicted off-targets in Tables 1–**3**  Predicted off-targets for gRNAs h-cas1has-mir-29b-2EFR3AGTF2IRD1ALKBH3SCFD1DTLTOR1AIP2PACS1LOC100130691TROAPCPSF4LWDR59SORL1ACTA2KRT76H3F3BDLGAP4TFCP2L1TAF2PPM1FABCB11GPR142WFDC8MLLT6CELF2RPS6KA5SELETET2CNTNAP3CNTNAP3BJAK1

Paper: PMC6877611
